Paper: PMC11115324
Gene lists read by software from the paper's tables and supplementary files (Rummagene). Names were converted to human gene symbols, whatever the organism studied; row order is not kept.

Column: pone.0296565.s014.pdf-0-Unnamed_0
Genes (13): DNAI4, FOXF1, KCNB1, LBR, MAB21L1, MKX, NDST2, NLK, RABIF, SRSF3, STK40, UBQLN1, VPS33B
